Paper: PMC10966553
Gene lists read by software from the paper's tables and supplementary files (Rummagene). Names were converted to human gene symbols, whatever the organism studied; row order is not kept.

Column: ADVS-11-2306469-s002.xlsx-Control-Gene
Genes (324): CADPS2, ARHGEF7, LDHA, EEF2, PTPRZ1, PRKCG, LDHB, STXBP1, NT5DC3, RASAL1, PRKAR2B, ALDH6A1, ABLIM1, LGALSL, APBB1, FXYD6, ANXA6, DPYSL5, TXN, SLC17A7, CNP, TKT, UBA6, AP2B1, IDH3B, CRIP2, DNM3, DLGAP2, BKGD, FHL1, PGD, MACF1, TUFM, ADD3, TXNRD2, DCXR, CLEC16A, OXCT1, ACO2, NDRG2, CAMK2D, SLC12A5, DNAJA1, SLC39A6, RPS11, FN3K, PRKCB, CYC1, SEPTIN5, CCDC177, HAPLN1, ALDOC, NONO, PSAT1, CNTNAP1, UBA1, DPYSL2, PRNP, SLC1A2, SH3GLB2, DNPEP, PCBP2, PLP1, SOD1, BRAF, CKMT1A, ACSF2, EPB41, TUBB4A, ARHGAP1, LYPLA2, HBB, PLEC, CAND1, CLTC, GUCY1A1, CAMKK2, NDUFB9, GPX4, PFKP, PIN1, CNBP, KIF21A, ACOT7, HTT, PLXNA1, MAPRE3, CYCS, ICAM5, HPRT1, GPHN, PURA, PTGES3, CAMK2G, PISD, CPNE6, OSBPL1A, VAT1, SIRT2, GDA, LYPLAL1, ATP2A2, DYNC1H1, LANCL1, PHGDH, ADAM23, ISCU, PSMD1, DNM1L, RPL18A, VDAC3, PIP4K2B, MGST3, PGK1, HNRNPL, PRDX5, HSPH1, GNL1, GAD2, EML2, MDH1, CTSD, MSRB2, PRKCA, PRKAA2, SDHA, LRRC7, ATP2B4, ABAT, PDE12, ANK2, BDH1, CAT, PFKM, LRP1, PGPEP1, CLIP3, GPM6A, PHYHIP, RNH1, IBA57, ARHGAP26, SORBS1, WDR1, HADHA, GMPR2, MTCH2, CADM3, KCTD8, NIT1, MAP2, MYH10, ESD, UQCRC2, APLP1, DDAH1, CASP14, TMLHE, L1CAM, SYNGAP1, CRYZ, ABHD10, CHORDC1, C8orf82, PDHA1, SLC25A22, MAP2K1, PYGB, PLCD3, PANK4, CNR1, UBE2O, LTA4H, ATP1A2, TUBA1A, CSRP1, NDUFS6, LONP1, ALDH2, IQSEC1, FASN, ME3, NCAN, SCRN1, PI4KA, CS, GOT2, DSC1, PPM1E, MDH2, TRAPPC10, ATP5F1C, ALAD, FSCN1, CASK, ABLIM2, HK1, NAXD, ACLY, RAB14, PITHD1, TRIM2, NPLOC4, SLC25A6, SERPINA1, PRPS1, ACTG1, CCDC85A, RPS27, DHX30, CACNA1B, CLUH, NIPSNAP1, CCS, GLRX2, CAMK2A, ARHGAP39, GLS, SYNJ1, ADD1, PLCL2, CIT, CCT4, GNG3, CAMK2B, DCTN1, GMPR, GSTO1, CNTN1, WIPI2, AARS1, ATP1A3, TUBA1B, ACTR1A, DPYSL3, CYFIP1, PRKAR1A, GNAO1, HBD, ANK3, CAMKV, GNB1, WDR26, PFKL, A2M, HAPLN2, ALDH1L1, HSD17B10, TUBB3, HP, UCHL1, TRIO, EML1, PCMT1, MAP1LC3A, MTHFD1, PPT1, CTNNB1, ATP6V1A, GLUD2, PLS3, SUCLG1, ARMC8, P4HB, ACYP2, ALDOA, ADD2, PEPD, PDXP, PRDX6, VPS35, GNAI2, CKB, PRODH, ACTN2, CFL1, MRPL12, PTPN23, THNSL1, MMUT, DBNL, PDE2A, IDH3G, FKBP8, RTN4, ACAT1, PRKCE, PEBP1, PC, PCBP1, AKR1B1, NCDN, CP, LRRC4B, AP2M1, ALDH1L2, ACTN1, DLG4, LLGL1, GAPDH, HAGH, IDH2, PRKDC, NSF, NDUFS1, DSTN, SELENBP1, RELCH, MOG, ATP5F1A, PGM2L1, PLCD1, GPD2, ATP1A1, BCAN, PRKN, RAP1GAP, VCAN, USP5, PKM, GCAT, MIF, DGKB, GFAP

Column: ADVS-11-2306469-s002.xlsx-AD-Gene
Genes (369): SORBS1, ZYX, ITPKB, ETFDH, RLBP1, GLDC, OGDHL, ACTN1, ACSS1, DTYMK, FLOT1, CADPS2, SBF1, CNTNAP1, EEF2, CACNA1B, CLTC, PDHA1, STXBP3, MAPT, ARHGAP21, NONO, NTN1, RPS3, CNP, GPX4, GPD2, PHAF1, LDHB, ANK3, NDUFS1, PRKCG, MFN2, GSTM3, CP, PSAT1, PRKCA, RAB14, ACO2, AKR1C3, RPS11, CYFIP2, NT5DC3, TRIM2, TECPR1, PNPLA6, L1CAM, BPHL, GMPR, SDHA, IDH3A, DDAH1, DGKB, SEPTIN5, PRDX5, MSRB2, ALDOA, PPT1, SH3GLB2, RYR2, ALDH1B1, CRMP1, APBB1, ADD2, SOD1, A2M, VDAC3, VCAN, HTT, LAP3, PCBP1, ALAD, GPM6A, PDXP, ACSF2, CAMKK2, PYGB, GNAO1, UBTFL1, CORO1A, RCC1L, CS, SUCLG1, ESD, PHGDH, CSRP1, LLGL1, ALDH1L2, PRPS1, GOT2, PFKM, LRPPRC, ANK2, CAND1, PRKAR2B, GUCY1A1, PEPD, GPHN, HMGCL, MYH10, PRKN, CPT2, RASAL1, COPG1, ATP1A3, ALDOC, MTHFD2L, HBB, PCBP2, ASS1, PRKCE, CTNNB1, SCRN1, THNSL1, GSR, RABGAP1, MTMR1, ARHGEF7, PCMT1, PDE2A, IDH3G, PLP1, GNG3, IDH2, PRKAR1A, ACTR10, CNBP, DNPEP, ATP2B4, RARS1, CYC1, CKB, BDH1, TRIO, VPS39, LANCL2, CRYZ, DNM1L, DCTN1, PPIA, TGM3, GNL1, CAMK2G, ANKFY1, DSC1, ARHGAP1, MAPRE3, ICAM5, ABLIM2, SCYL1, WDR7, HSD17B10, LIMS2, VPS18, USP9X, PFKL, WDR1, GPI, CIAO1, PLXNA1, ABLIM1, SEC23A, LGALSL, CAMKV, AKR1B1, SELENBP1, MROH1, MIF, ACTN2, PLEKHB1, BCKDHB, FN3K, ACTR1A, TXNRD2, RPL11, PURA, SPR, PKM, CCT4, CLUH, LTA4H, ADD3, TPI1, OPA3, CBR1, MAP2K1, TST, GFAP, ATP6V1B2, NSF, PLCD1, NCAN, MCCC1, FASN, PLCL2, ACTG1, PIP4K2B, DSTN, PGM2L1, PPM1E, LRRC4B, GNB2, ISCU, HSPD1, LAMC3, MDH1, NSMAF, GNB1, PRKCD, PPP2R1A, AK5, RPL18, DHX30, PRNP, GPR37L1, SLC39A6, ATP1A1, UCHL1, PGAM1, RPN1, HERC1, PGK1, FKBP8, PLEC, PTGR3, TKT, CAMK2D, CCT5, INA, MTHFD1, LYPLAL1, CCS, SEPTIN7, DIP2B, DPYSL5, MTCH2, LRRC7, CKMT2, HNRNPL, GLUD2, UQCRC2, LGALS1, TUBB4A, PTPN23, PI4KA, CFL1, CPNE6, NEFH, MRPL12, TUFM, STXBP1, GLS, MMUT, HK1, DGKA, NAXD, DPYSL3, ATP5F1C, DDX1, TXN, PLS3, TUBA1A, BCAN, RELCH, SLC9A1, ATP2A2, MTCH1, CADM3, HAPLN2, CAMK2A, NDUFS6, PIN1, RAP1GAP, CAMK2B, TUBB3, HINT1, LAMB2, RNH1, TENM4, APBA1, HAPLN1, ETHE1, HP, HARS2, GNA13, PTGES3, ACLY, DPYSL2, PRKCB, ACY1, CADPS, PHYHIP, ACOT7, CAT, NNT, MDH2, SYNGAP1, NAP1L4, DARS1, ATP1A2, PA2G4, ACAA2, ATP5F1A, SLC17A7, PRKAA2, EML1, RPL18A, APLP1, GCAT, CPLX2, PITHD1, TUBA1B, ADAM23, OXCT1, SLC12A5, WDFY3, DYNC1H1, LDHA, GLRX5, GMPR2, PARK7, GSDMA, SLC1A2, ALDH2, MRPS14, ALDH1L1, LYPLA2, UBA1, PRDX6, HADHA, VAT1, GRM5, ABAT, TMLHE, AMPD2, GAPDH, FXYD6, ACOT2, ITSN1, ADD1, EEF1A2, YARS1, LONP1, OGDH, MACF1, RPS2, FHL1, PYGM, PLCD3, RTN4, MEGF8, NIT1, ACSS3, TRAPPC10, C8orf82, PFKP, EML3, PGD, UBE2O, PREP, CTSD, ALDH6A1, CYCS, CLEC16A, CRIP2, ASMTL, ATP6V1A, NADK2, KCTD8
